Paper: PMC12105343
Gene lists read by software from the paper's tables and supplementary files (Rummagene). Names were converted to human gene symbols, whatever the organism studied; row order is not kept.

Column: 12864_2025_11719_MOESM1_ESM.pdf-6-Gene_name
Genes (13): KIF20A, ADK, LZTFL1, IFT27, RHOU, POLG2, JMJD8, ISY1, SLC26A6, METTL24, PTCHD3, CAPN10, TDRD9

Column: 12864_2025_11719_MOESM1_ESM.pdf-7-GLB1
Genes (13): RUBCNL, FOXRED1, DDX24, GLMN, FOLR1, LSS, CUTA, SVIL, ENKD1, CCDC142, TTI2, CFAP57, SURF1

Column: 12864_2025_11719_MOESM1_ESM.pdf-8-Gene_name
Genes (15): AP5M1, MRPL37, FETUB, QTRT1, METTL9, MRPL39, NTHL1, SEC23IP, FSAF1, DNPH1, AASDH, AAAS, FBXL13, ZNF511, PRODH2

Column: 12864_2025_11719_MOESM1_ESM.pdf-9-Unnamed_0
Genes (13): ALKBH8, ACTMAP, RAD9B, FAAP24, TYW3, GANC, SAMD9L, IARS1, C1QL4, NABP1, DUSP18, COQ5, TGS1

Column: 12864_2025_11719_MOESM1_ESM.pdf-10-TXLNA
Genes (15): CLDN1, RGS9, TSPAN33, EMC8, LSS, TAF4, TYW2, VPS72, WDR53, PUM3, DDX47, AGBL2, DHRS7, RIC8A, KLHL24

Column: 12864_2025_11719_MOESM1_ESM.pdf-11-Gene_name
Genes (11): TEX47, ECT2L, FYRD1, CFAP65, TTC21B, HAUS5, ALKBH8, DHX36, STPG2, ORC5, DNAAF1

Column: 12864_2025_11719_MOESM1_ESM.pdf-12-Unnamed_0
Genes (12): PIGN, TXNDC16, RPAP2, IARS1, ADCK5, JMJD8, GCC2, ARL13B, HFM1, TKFC, ASRGL1, ENKD1

Column: 12864_2025_11719_MOESM1_ESM.pdf-13-Unnamed_0
Genes (14): KLHL42, RIOK1, ERI2, RTTN, ATAD1, RACGAP1, INTS9, TTF2, NVL, CC2D2A, RAB1A, ASCC3, ABRA, SLC5A2

Column: 12864_2025_11719_MOESM1_ESM.pdf-14-Unnamed_0
Genes (11): C7, COA3, ZDHHC11, SLC25A47, D2HGDH, XPA, ATR, CEP290, EBNA1BP2, KCNMB2, CFB

Column: 12864_2025_11719_MOESM1_ESM.pdf-15-Unnamed_0
Genes (11): IAH1, AGMAT, WDR4, PRMT9, PUM3, GLMN, PLXDC2, COMMD2, EPM2A, SPSB2, XRCC5

Column: 12864_2025_11719_MOESM1_ESM.pdf-16-Gene_name
Genes (16): TFCP2L1, HNRNPUL1, HEATR5B, AGBL2, DNAAF1, RACGAP1, STK31, AKAP17A, CHDH, PAMR1, CCDC92, TTC21B, SH3D19, CFAP65, MSH5, RAD9B

Column: 12864_2025_11719_MOESM1_ESM.pdf-18-Unnamed_0
Genes (17): ZDHHC11, KLHL35, HNRNPA3, TBCD, XYLB, DNAJC17, SLX1B, OAZ1, PLXDC2, CC2D2A, ARL13B, LIPC, DRAP1, RTTN, TOP2A, MRPL21, NVL

Column: 12864_2025_11719_MOESM1_ESM.pdf-19-Unnamed_0
Genes (15): GPR20, ASPDH, SLC24A5, KLHL33, PRSS16, ORC5, EPM2A, GCC2, HAUS5, PIN1, NOC3L, MASP2, EPHX1, SLX1B, AAAS

Column: 12864_2025_11719_MOESM1_ESM.pdf-20-Gene_name
Genes (13): XPA, SCP2, LRP2, AASDH, PIGQ, ZP3, KBTBD3, SLC5A2, OTC, CFAP65, LIPT2, RAD52, TGFBRAP1

Column: 12864_2025_11719_MOESM1_ESM.pdf-21-Unnamed_0
Genes (17): GPN1, INTS9, MASP2, NDOR1, ISY1, AK7, WDR4, SRRD, NSUN3, TXLNA, TTLL5, ZNF511, MSH5, UBA1, BRD8, SLC25A47, NUDT17

Column: 12864_2025_11719_MOESM1_ESM.pdf-22-Unnamed_0
Genes (8): DDX24, HAPLN2, MYO5C, CCDC142, MYH16, CAPN10, XRCC5, HFM1
